Gene lists read by software from the paper's tables and supplementary files (Rummagene). Names were converted to human gene symbols, whatever the organism studied; row order is not kept.

Genes (11): ARG1, CCL2, CCL5, CD36, CD47, CXCL2, FCGR1A, IL10, IL23A, IL6, MRC1
Column: 13024_2021_Article_432.nxml--Genes
Caption: the LightCycler® 480 system (Roche Diagnostics GmbH). The primer sequences are listed in Table **2**  Primers and their sequences for real time RT-PCRβactinTNF-αiNOSIL-1βIL-6IL-10IL-12p40IL-23p19ARG1CD206CCL2CCL5CXCL2C1QbCD16CD32CD64CD36CD47Trem2Anxa1

Paper: PMC7891019
